Source: Rummagene, which extracts columns of genes from supplementary tables. Genes are given as human symbols even where the study used another organism, and not in the table's order.

Genes (67): ASGR1 NHSL1 EGFLAM BCLAF1 AFAP1 TWIST1 HSPA6 FZR1 ELMOD2 CERT1 ZFY CD1D ZNF704 STON1 SERPINB9 AKR1B1 GPR153 SACK1G GADD45A OGG1 VPS37D RAB3IL1 ZMPSTE24 ERN1 RC3H1 CACNB4 RFNG SHROOM1 LRRC3 ADD3 RHOBTB1 SHARPIN PPM1L PGF KCNMB4 UPP1 ZFAND5 BTBD6 TMCO6 LARP6 SPSB3 PRKCE SRSF3 DCLK2 KCNMA1 KLC2 NCKIPSD NR2F2 ATP1B1 KCTD1 GAB2 RPS4Y1 NEMF TSC22D3 THBD FMO5 PREX2 BCKDK FRS2 FBXO42 SRSF1 CYGB TXNIP PHACTR2 ARID5B MEOX2 NPAS2
Column: mmc1.xlsx-ENCODE_IS_IGH_NGH-Unnamed_11
Caption: Multimedia component 1

Genes (67): MSC RHOBTB1 ERN1 TMCO6 ADD3 SHARPIN SHROOM1 KCNMB4 FMO5 ASGR1 HSPA6 GAB2 PHACTR2 SRSF6 PTGFRN TRAF4 NHSL1 MEOX2 PHKG1 TXNIP CYGB RAB3IL1 AKR1B1 AFAP1 NCKIPSD SACK1G MAFF CALD1 ARL4C SERPINB9 LARP6 THBD OGG1 ZMPSTE24 ARID5B PGF SPSB3 ZFY CACNB4 NPAS2 LRRC3 ALDH1A1 BCLAF1 PREX2 BCKDK NR2F2 EHHADH STON1 THAP7 MAP9 MMP17 DCLK2 TWIST1 RPS4Y1 RC3H1 KLC2 CERT1 SCAMP5 EGFLAM UPP1 RFNG TSC22D3 FZR1 BTBD6 GPR153 ATP1B1 ZNF768
Column: mmc1.xlsx-ENCODE_IS_IGH_NGH-Unnamed_12
Caption: Multimedia component 1

Genes (69): FMO5 PHKG1 FBXO42 NR2F2 BTBD6 GPR153 ERN1 RAB3IL1 ARL4C NPAS2 CERT1 SHB SHROOM1 RFNG LRRC3 MEOX2 RAP1GAP2 TWIST1 BCKDK PTGFRN BCLAF1 TMCO6 PKIA PREX2 RHOBTB1 UTP20 FZR1 NHSL1 MGAT2 PHACTR2 SACK1G CYGB MSC STK24 ZFY EHHADH THAP7 CAMTA2 PGF UPP1 SERPINB9 RPS4Y1 EGFLAM THBD SHARPIN ALDH1A1 IFT70A KCNMB4 AKR1B1 SPSB3 NCKIPSD SRSF1 ZNF768 NEMF LARP6 ADD3 KCNMA1 CACNB4 KLC2 ZMPSTE24 TSC22D3 SYNDIG1 HLTF CDC34 ATP1B1 ZNF704 LRRN4CL SCAMP5 GAB2
Column: mmc1.xlsx-ENCODE_IS_IGH_NGH-Unnamed_13
Caption: Multimedia component 1

Genes (73): FBXO42 IFT70A PHACTR2 ZMPSTE24 TWIST1 KCNMB4 MAFF SPSB3 PKIA ASGR1 NR2F2 GPR153 EGFLAM EEF1A2 CDC34 NEMF PREX2 ELMOD2 ALDH1A1 CALD1 ZNF768 PTGFRN NHSL1 SLC25A19 ARL4C SYNDIG1 ERN1 THBD MSC RHOBTB1 CACNB4 SACK1G BTBD6 SRSF2 SHROOM1 GALM DCLK2 PGF CD1D FZR1 KLC2 CYGB GUCY1A2 RFNG ATP1B1 NCKIPSD EHHADH UPP1 RAP1GAP2 TBKBP1 MEOX2 PHKG1 NPAS2 PDE3A LRRN4CL ADD3 TXNIP SHARPIN BCKDK BCLAF1 LARP6 STK24 SCAMP5 TMCO6 PCDH1 CERT1 FMO5 ZFY AFAP1 THAP7 CAMTA2 TSC22D3 ZNF704
Column: mmc1.xlsx-ENCODE_IS_IGH_NGH-Unnamed_14
Caption: Multimedia component 1

Genes (68): FZR1 SPRY2 UPP1 SYNDIG1 SPSB3 CYGB PDE3A THBD ASGR1 TRIB3 SCAMP5 HLTF TRAF4 KCNMB4 SACK1G RAB3IL1 IFT70A MSC PHKG1 UTP20 EEF1A2 GPR153 RFNG SLC25A19 MMP17 CD302 THAP7 ZFY PDLIM4 GAB2 NCKIPSD ERN1 RHOBTB1 BCLAF1 BCKDK SHARPIN LARP6 CACNB4 ATP1B1 TMCO6 BCL7B PREX2 TXNIP PCDH1 TSC22D3 TTC12 KLC2 GUCY1A2 SRSF6 KCNMA1 RPS4Y1 PGF LRRN4CL SRSF2 PDK2 NEMF STK24 FEM1A EHHADH EGFLAM CERT1 PRKCE FMO5 GALM PKIA PTGFRN NHSL1 HSPA6
Column: mmc1.xlsx-ENCODE_IS_IGH_NGH-Unnamed_15
Caption: Multimedia component 1

Genes (76): NCKIPSD CERT1 PREX2 SPSB3 PGF OSBPL6 RHOBTB1 TXNIP MAFF IFT70A SRSF3 PKIA TRIB3 TRAF4 ARL4C DLGAP4 MAP9 SRSF2 FZR1 FBXO42 ELMOD2 NPAS2 PCDH1 SCAMP5 ZNF704 PRRT4 ERN1 CD1D CNIH3 BCL7B SRSF6 EHHADH CD14 LRRN4CL FMO5 PTGFRN NHSL1 UTP20 CACNB4 MMP17 THBD ZNF768 GLCE LARP6 PDLIM4 BCKDK PDK2 NEMF GPR153 MSC GUCY1A2 PIK3C3 GAB2 PDE3A KCNMA1 SHARPIN EGFLAM SIAH2 HLTF EEF1A2 KLC2 KCNMB4 SYNDIG1 MGAT2 PHACTR2 UPP1 TSC22D3 CALD1 TTC12 CAMTA2 ZNF205 THAP7 CDC34 TBKBP1 TMCO6 SLC25A19
Column: mmc1.xlsx-ENCODE_IS_IGH_NGH-Unnamed_16
Caption: Multimedia component 1

Genes (75): LRRN4CL TTC12 ZNF704 ALDH1A1 SRSF6 PHKG1 THAP7 IFT70A PDLIM4 TRAF4 PCDH1 EGFLAM PDE3A BCL7B KCNMB4 NHSL1 EEF1A2 GALM DCLK2 MAP9 SYNDIG1 RHOBTB1 TXNIP SACK1G FZR1 CD302 GTF2IRD1 THBD PDK2 ARID5B PTGFRN PRKCE CACNB4 GUCY1A2 PKIA BCKDK SLC25A19 MSC HSPA6 CAMTA2 HLTF TRIB3 FEM1A TBKBP1 SPSB3 SHARPIN PRRT4 SRSF2 FBXO42 BCLAF1 NEMF OSBPL6 MMP17 ZNF768 CERT1 KLC2 PHACTR2 NCKIPSD CNIH3 KIFC3 CD14 SRSF3 SPRY2 MAFF ERN1 PIK3C3 GPR153 KCNMA1 RAP1GAP2 ZMPSTE24 UPP1 APBA3 ATF3 EHHADH DLGAP4
Column: mmc1.xlsx-ENCODE_IS_IGH_NGH-Unnamed_17
Caption: Multimedia component 1

Genes (80): TRAF4 SYNDIG1 GUCY1A2 PTGFRN CERT1 THAP7 ZNF704 CAMTA2 PRKCE SHARPIN CACNB4 ZNF205 EGFLAM MMP17 FZR1 PKIA SRSF2 LRRN4CL NEMF UPP1 PDLIM4 SRSF3 SPSB3 SRSF6 EEF1A2 ASPA CD14 KIFC3 KCNMA1 ZMPSTE24 CNIH3 PREX2 GLCE GTF2IRD1 PCDH1 DCLK2 BCL7B MGAT2 ZNF768 PRRT4 ZNF598 HSPA6 GPR153 MAFF KCNMB4 DLGAP4 HLTF RAP1GAP2 TBKBP1 CHST2 ATF3 CD302 ELMOD2 TRIB3 APBA3 EHHADH IFT70A CDC34 SERPINB9 GALM PIK3C3 TCF4 STK24 OSBPL6 ERN1 NHSL1 PDK2 PHACTR2 TMCO6 PKN1 ALDH1A1 PHKG1 SLC25A19 SIAH2 BCKDK UTP20 MAP9 PDE3A TSC22D3 MXRA5
Column: mmc1.xlsx-ENCODE_IS_IGH_NGH-Unnamed_18
Caption: Multimedia component 1

Genes (74): STK40 MAP9 EGFLAM PRKCE MSC EHHADH EEF1A2 MGAT2 SRSF6 RAB3IL1 KCNMB4 BCL2L1 GPR153 PKIA CD96 PTGFRN GTF2IRD1 ELMOD2 CACNB4 BCLAF1 A2M ARID5B BCL7B SPRY2 LRRN4CL PRRT4 EZR SPSB3 PIK3C3 ZNF768 SHROOM1 TSC22D3 FRS2 HLTF THAP7 CALD1 CAMTA2 TRIB3 CD14 KLC2 ZNF205 CD302 PHACTR2 SIAH2 CNIH3 GUCY1A2 OSBPL6 PHKG1 IFT70A SYNDIG1 APBA3 SLC25A19 SRSF2 ZNF704 SHARPIN RAP1GAP2 SRSF3 KCTD1 TXNIP ACOT4 PKN1 TBKBP1 MMP17 PDE3A TCF4 UTP20 THBD MAFF PCDH1 GALM DLGAP4 PDK2 UPP1 KCNMA1
Column: mmc1.xlsx-ENCODE_IS_IGH_NGH-Unnamed_19
Caption: Multimedia component 1

Genes (70): AFAP1 MMP17 KLC2 TTC12 PRRT4 FZR1 SIAH2 A2M CD302 SRSF6 EHHADH FEM1A PDK2 CHST2 SPRY2 PCDH1 MAP9 PTGFRN CNIH3 SRSF2 KIFC3 FRS2 MAFF APBA3 EGFLAM ELMOD2 MGAT2 HLTF TRIB3 PIK3C3 KCTD1 IFT70A ATF3 CD96 SHARPIN TBKBP1 LRRN4CL BCL2L1 SLC25A19 EEF1A2 PRKCE TCF4 HSPA6 MSC GUCY1A2 ZNF205 PDE3A SYNDIG1 CAMTA2 ZNF598 GAB2 ACOT4 PKN1 SRSF3 PDLIM4 SHROOM1 RAP1GAP2 EZR TSC22D3 ZNF768 GALM ZNF704 PKIA PHACTR2 CD14 UPP1 UTP20 KCNMB4 DCLK2 GTF2IRD1
Column: mmc1.xlsx-ENCODE_IS_IGH_NGH-Unnamed_20
Caption: Multimedia component 1

Genes (72): CACNB4 CD302 UTP20 KCNMA1 MAP9 TRIB3 APBA3 CHST2 KCNMB4 MSC ACOT4 CNIH3 A2M BCL2L1 PDE3A TTC12 SHARPIN EHHADH FRS2 DLGAP4 LARP6 PDLIM4 ELMOD2 SLC25A19 PDK2 ZNF768 BCL7B MMP17 CD96 SIAH2 ZFY HSPA6 ZNF205 ZNF598 PTGFRN RBMS3 ATF3 GAB2 PRKCE PGF SRSF6 KLC2 PKN1 USP9Y HLTF STK40 GTF2IRD1 IFT70A EZR GLCE ATP1B1 KIFC3 ARID5B PCDH1 MXRA5 MGAT2 ASPA TSC22D3 ZNF704 GUCY1A2 THAP7 CAMTA2 TBKBP1 PKIA SYNDIG1 OSBPL6 EEF1A2 PHACTR2 PRRT4 SERPINB9 PIK3C3 UPP1
Column: mmc1.xlsx-ENCODE_IS_IGH_NGH-Unnamed_21
Caption: Multimedia component 1

Genes (65): LARP6 TRIB3 IFT70A UPP1 PRRT4 TRAF4 APBA3 SRSF3 BTBD6 PRKCE ASPA PDE3A ZNF768 CACNB4 PTGFRN DCLK2 A2M SHROOM1 PDLIM4 GTF2IRD1 HLTF NR2F2 PHACTR2 PDK2 ACOT4 PKN1 EEF1A2 MAP9 PKIA STK40 SRSF2 MGAT2 KCNMA1 GAB2 ARID5B ELMOD2 CD302 BCL2L1 RAP1GAP2 ERN1 TSC22D3 CNIH3 GALM TTC12 OSBPL6 ALDH1A1 SRSF6 ZNF598 HSPA6 SIAH2 RBMS3 CAMTA2 EZR PIK3C3 DLGAP4 KIFC3 FMO5 MSC VPS37D MXRA5 KCNMB4 SYNDIG1 PCDH1 EHHADH ATF3
Column: mmc1.xlsx-ENCODE_IS_IGH_NGH-Unnamed_22
Caption: Multimedia component 1

Genes (56): EZR PRRT4 UPP1 MGAT2 MAP9 NR2F2 BCL2L1 TRIB3 DCLK2 PDE3A KCNMB4 RBMS3 DLGAP4 PTGFRN KCTD1 ACOT4 SERPINB9 ATP1B1 TXNIP PDK2 SHROOM1 GLCE ARID5B GAB2 UTP20 CD14 CD302 ELMOD2 ZNF205 CACNB4 CAMTA2 CD96 PDLIM4 SRSF6 STK40 EHHADH STK24 CNIH3 THAP7 ASPA SIAH2 TSC22D3 ARL4C MSC IFT70A ZNF768 ZNF598 SPRY2 TMCO6 MXRA5 KIFC3 FMO5 PIK3C3 APBA3 CHST2 OSBPL6
Column: mmc1.xlsx-ENCODE_IS_IGH_NGH-Unnamed_23
Caption: Multimedia component 1

Genes (54): ACOT4 LARP6 ELMOD2 PTGFRN SRSF6 TSC22D3 SLC25A19 ATP1B1 TBKBP1 RBMS3 MGAT2 PIK3C3 ARL4C MXRA5 NEMF ARID5B GAB2 PDLIM4 USP9Y PRKCE KCNMB4 ZFY PKIA PHACTR2 PKN1 MSC SPSB3 CAMTA2 DCLK2 CD14 BCL7B CD302 VPS37D CACNB4 MAP9 FMO5 KCTD1 CNIH3 UTP20 DLGAP4 PCDH1 A2M BCL2L1 TRAF4 PDK2 UPP1 NR2F2 TXNIP RAB3IL1 PRRT4 SIAH2 RAP1GAP2 CHST2 HSPA6
Column: mmc1.xlsx-ENCODE_IS_IGH_NGH-Unnamed_24
Caption: Multimedia component 1

Genes (44): PRRT4 NR2F2 ARL4C CD302 MMP17 GAB2 TRIB3 ACOT4 PTGFRN STK40 TSC22D3 SRSF6 HSPA6 PDK2 RBMS3 SHROOM1 CHST2 EEF1A2 PIK3C3 CAMTA2 PKIA KCTD1 APBA3 GALM ARID5B PDLIM4 LRRN4CL EHHADH PGF MAP9 UPP1 A2M KCNMA1 LARP6 BTBD6 DLGAP4 GTF2IRD1 SERPINB9 CACNB4 RAB3IL1 GUCY1A2 CNIH3 EZR BCL2L1
Column: mmc1.xlsx-ENCODE_IS_IGH_NGH-Unnamed_25
Caption: Multimedia component 1

Genes (38): EHHADH PIK3C3 SLC25A19 RAB3IL1 ARID5B RBMS3 ASPA DLGAP4 PKIA IFT70A PDE3A ALDH1A1 A2M KIFC3 ZFY BCKDK TBKBP1 PRRT4 LARP6 CACNB4 DCLK2 ACOT4 APBA3 ATP1B1 EZR THAP7 OSBPL6 CNIH3 SHROOM1 BCL2L1 MAFF PDK2 FMO5 AFAP1 KCNMA1 ATF3 MMP17 STK40
Column: mmc1.xlsx-ENCODE_IS_IGH_NGH-Unnamed_26
Caption: Multimedia component 1

Genes (30): PDLIM4 BCL2L1 NR2F2 EEF1A2 CD14 FRS2 FMO5 PGF KCNMA1 CACNB4 MAFF EHHADH MAP9 PDK2 MMP17 SPSB3 RBMS3 GAB2 DCLK2 ACOT4 ATF3 GALM LARP6 TRIB3 PKIA TMCO6 THAP7 IFT70A RAB3IL1 CNIH3
Column: mmc1.xlsx-ENCODE_IS_IGH_NGH-Unnamed_27
Caption: Multimedia component 1

Genes (28): FMO5 EHHADH IFT70A SHROOM1 VPS37D SPRY2 ERN1 CHST2 ARID5B ATP1B1 LRRN4CL PIK3C3 BCL2L1 CD302 TMCO6 THAP7 PKIA PDE3A PGF DLGAP4 BTBD6 EEF1A2 ACOT4 EZR ARL4C CNIH3 GTF2IRD1 SPSB3
Column: mmc1.xlsx-ENCODE_IS_IGH_NGH-Unnamed_28
Caption: Multimedia component 1

Genes (26): PRRT4 EHHADH KIFC3 THAP7 NR2F2 KCNMA1 ARL4C ATF3 CNIH3 PIK3C3 FMO5 TMCO6 CHST2 PDE3A STK40 CACNB4 BCL2L1 IFT70A NEMF SLC25A19 SPSB3 CD302 PKIA RAB3IL1 TBKBP1 SPRY2
Column: mmc1.xlsx-ENCODE_IS_IGH_NGH-Unnamed_29
Caption: Multimedia component 1

Genes (18): CHST2 PKIA MMP17 ACOT4 NEMF LRRN4CL TRIB3 EHHADH PGF GTF2IRD1 PRRT4 GAB2 SHROOM1 ATF3 CACNB4 SLC25A19 CNIH3 TXNIP
Column: mmc1.xlsx-ENCODE_IS_IGH_NGH-Unnamed_30
Caption: Multimedia component 1

Genes (18): PKIA SLC25A19 EZR KCNMA1 ATP1B1 PRRT4 CHST2 ALDH1A1 LARP6 THAP7 GALM KIFC3 MMP17 RBMS3 LRRN4CL EEF1A2 EHHADH TBKBP1
Column: mmc1.xlsx-ENCODE_IS_IGH_NGH-Unnamed_31
Caption: Multimedia component 1

Genes (19): MMP17 PRRT4 BCL2L1 EZR MAFF SLC25A19 PKIA STK40 EEF1A2 IFT70A PDE3A THAP7 TBKBP1 EHHADH SLC26A2 ACOT4 SRSF6 LARP6 BCKDK
Column: mmc1.xlsx-ENCODE_IS_IGH_NGH-Unnamed_32
Caption: Multimedia component 1

Genes (16): ARL4C CACNB4 CNIH3 EEF1A2 TXNIP ACOT4 IFT70A MXRA5 SRSF3 PKIA TWIST1 KCNMA1 EHHADH SRSF6 BCL2L1 CD302
Column: mmc1.xlsx-ENCODE_IS_IGH_NGH-Unnamed_33
Caption: Multimedia component 1

Genes (18): GTF2IRD1 PRRT4 BCL2L1 PIK3C3 EEF1A2 ACOT4 SPRY2 CNIH3 PKIA APBA3 RBMS3 TRIB3 STK40 CACNB4 TRAF4 CD302 NPAS2 PDE3A
Column: mmc1.xlsx-ENCODE_IS_IGH_NGH-Unnamed_34
Caption: Multimedia component 1

Genes (16): THAP7 SPRY2 CNIH3 RHOBTB1 GALM IFT70A GTF2IRD1 EEF1A2 BCL2L1 CD302 STK40 TBKBP1 PRRT4 TRIB3 MMP17 ATF3
Column: mmc1.xlsx-ENCODE_IS_IGH_NGH-Unnamed_35
Caption: Multimedia component 1

Genes (12): RBMS3 SRSF6 CHST2 EZR EHHADH ZMPSTE24 EEF1A2 SPRY2 ASPA CNIH3 CD302 PDE3A
Column: mmc1.xlsx-ENCODE_IS_IGH_NGH-Unnamed_36
Caption: Multimedia component 1

Genes (12): PDE3A SHARPIN STK40 IFT70A ASPA KIFC3 MXRA5 BCL2L1 CNIH3 ATF3 GTF2IRD1 TXNIP
Column: mmc1.xlsx-ENCODE_IS_IGH_NGH-Unnamed_37
Caption: Multimedia component 1

Genes (7): PRRT4 GTF2IRD1 SPRY2 ACOT4 KLC2 CNIH3 BCL2L1
Column: mmc1.xlsx-ENCODE_IS_IGH_NGH-Unnamed_38
Caption: Multimedia component 1

Genes (6): RBMS3 CNIH3 TBKBP1 ACOT4 TRIB3 STK40
Column: mmc1.xlsx-ENCODE_IS_IGH_NGH-Unnamed_39
Caption: Multimedia component 1

Genes (208): FOXC2 SEPTIN9 ANK3 RARRES2 SMPDL3A TMEM243 RGS19 RBMS3 ELMO1 TSPAN1 HAPLN1 GABRE HNRNPA3 PSPH CD151 TCF21 SLCO4C1 HSPB7 CLEC3B MYCL LARP6 SLC7A2 CRISPLD2 PLXDC2 CRYAB KCNAB1 RGCC RASL11A TRIM71 GLIS1 CERS4 SEMA3D SLC7A13 MOXD1 LRRC58 ANO4 IER3IP1 EPHB3 CLEC2B H1-3 ENC1 ADGRD1 IGF2BP1 TAFA2 SFRP4 B4GALT6 STMN2 PCDH9 NCKAP5 CEP290 ENPP4 ITGA3 MET DNASE1L1 IGF1 TRIOBP C7 DAB1 MALT1 NHLH1 TMED7 KIT ZNF521 GNG11 IGSF10 TMEM168 STON2 FRAS1 IL33R SERPINB9 TGFBR1 EEF1A2 SCUBE3 ST6GALNAC2 ABCB5 ISM1 TRIM63 BMI1 UTP20 PNMA8B MX2 FZD3 HIGD1A DUSP1 LEP FMO1 HOPX GDI1 PFKL MYH2 COL7A1 SAA1 MTUS1 RNPEP EFS EGFL6 LIN7A HSPB6 FAM111A SCN3A ACAN ADAM33 POPDC3 IL17RE RPA2 FAM171A2 CDKN1A F3 SRSF10 ACTG2 EZR SPATA13 TERF1 N4BP2 AVPR1A PYGB ACVR2A ZNF83 PDE3A SFRP2 HNRNPA2B1 ETS2 LGI4 XRCC1 SCN9A APOL1 GABRA5 DUSP2 SCRN2 IGSF8 IL17RC GSN SPOCD1 SLC16A12 HTRA4 GPRC5C RAMP1 TPM2 AGFG2 SDK1 SNRPE KAZALD1 ZDHHC20 SLC24A3 TTC14 TMEM119 TCF4 SLC35A3 RUNX1T1 APOB CD40 GPC1 SRGN CD38 TBC1D1 SAMTOR PABPN1 ENPP5 H4C6 PI15 TLR3 PCMTD2 AKR1B1 ANGPT4 ASGR1 CYP19A1 CD302 LRRC4C EPHX2 MBNL2 TRIL ZRANB2 MMP17 BCL2L1 ZNF423 COL12A1 LBHD1 AKAP9 MICALL1 MAF POSTN RGS20 C12orf75 KLHL31 DYNC1I1 L3MBTL1 AR OLFM2 TNFRSF10D TMEM165 WDR41 CD1D CYP7B1 LRFN4 GADD45A RC3H1 GLYCTK GPM6B IL6 TSPO OSTN SIPA1L1 GRB14 IGF2BP3 OLFML1 CEMIP NTN4 ZNF704
Column: mmc1.xlsx-DEG_IR_IGH_NGH-Gene_ID; mmc1.xlsx-DEG_IR_IGH_NGH-Gene_name
Caption: Multimedia component 1

Genes (80): GPC1 PCMTD2 IL33R SLC35A3 ABCB5 POPDC3 TRIM63 IGSF8 SEMA3D ZDHHC20 GDI1 ST6GALNAC2 RPA2 GSN SERPINB9 NHLH1 WDR41 SLC7A2 TRIM71 SRGN HAPLN1 CRISPLD2 DAB1 TBC1D1 KAZALD1 OLFM2 MOXD1 TERF1 CD151 IGF1 COL7A1 NTN4 SPOCD1 ITGA3 SCUBE3 ANGPT4 AKAP9 PFKL LRRC58 FAM111A MAF FOXC2 GADD45A EPHX2 POSTN SDK1 FZD3 PYGB RGS19 SLC24A3 MBNL2 CD40 PCDH9 GLYCTK IL6 CDKN1A APOB LEP HSPB6 ISM1 CERS4 MTUS1 ZNF704 ZRANB2 LIN7A GPM6B PLXDC2 DUSP2 MX2 TTC14 IGF2BP1 DUSP1 GRB14 GABRA5 TMEM168 AR COL12A1 LGI4 TRIL HNRNPA3
Column: mmc1.xlsx-ChEA_IR_IGH_NGH-Genes
Caption: Multimedia component 1

Genes (93): TPM2 IGSF8 LIN7A XRCC1 SMPDL3A APOB CYP7B1 IGSF10 ENC1 GABRA5 KIT CD40 PCDH9 POPDC3 IL33R SERPINB9 RASL11A GRB14 ZDHHC20 F3 MOXD1 SEMA3D GDI1 COL12A1 STON2 MBNL2 MAF IGF2BP3 SLC7A2 TRIM63 HAPLN1 GSN DUSP2 HSPB7 HNRNPA2B1 TRIL CRISPLD2 N4BP2 MET RUNX1T1 ABCB5 TTC14 SLCO4C1 SLC35A3 ITGA3 FZD3 PLXDC2 SFRP2 TCF21 ELMO1 ENPP4 PYGB RNPEP LRRC58 ZRANB2 SLC7A13 TBC1D1 ASGR1 EPHX2 SLC24A3 ISM1 HNRNPA3 AKAP9 EFS NTN4 GADD45A SIPA1L1 DAB1 IER3IP1 HTRA4 SDK1 POSTN MMP17 CLEC2B FOXC2 PI15 DUSP1 GPC1 SRGN PABPN1 STMN2 AVPR1A NHLH1 ETS2 ACAN ST6GALNAC2 CD151 CDKN1A RGS19 TMEM119 TCF4 OLFM2 MX2
Column: mmc1.xlsx-ChEA_IR_IGH_NGH-Unnamed_6
Caption: Multimedia component 1

Genes (95): CDKN1A LGI4 TCF4 SLC24A3 ISM1 ZDHHC20 GSN MX2 SLC7A2 FRAS1 GADD45A WDR41 HSPB7 MAF ABCB5 GPRC5C EPHX2 SLC35A3 HNRNPA2B1 CYP19A1 SEMA3D EGFL6 MALT1 COL12A1 CRISPLD2 LIN7A CD40 TMEM165 GLIS1 GDI1 HTRA4 DAB1 GABRA5 RASL11A ACTG2 PYGB ENC1 TPM2 AKR1B1 EEF1A2 RGS19 SMPDL3A XRCC1 SNRPE TCF21 FMO1 PCDH9 MBNL2 ETS2 TRIL STMN2 RGS20 SCN9A FOXC2 CD38 ZNF704 IL6 KCNAB1 CD151 SDK1 DUSP1 HAPLN1 SLCO4C1 CD1D STON2 HIGD1A SLC7A13 IGSF8 DUSP2 RC3H1 ST6GALNAC2 ACVR2A HNRNPA3 ZNF83 ZRANB2 POPDC3 IGF2BP1 IER3IP1 NTN4 OLFM2 H4C6 GRB14 LEP SFRP2 TRIOBP MYH2 SIPA1L1 TERF1 MTUS1 ITGA3 ENPP5 TAFA2 TGFBR1 MET HSPB6
Column: mmc1.xlsx-ChEA_IR_IGH_NGH-Unnamed_7
Caption: Multimedia component 1

Genes (100): ASGR1 IL33R CD38 SLCO4C1 TCF4 TRIM63 TERF1 GLYCTK MBNL2 ELMO1 AKAP9 PCMTD2 COL12A1 HTRA4 ISM1 DUSP1 IGF1 GRB14 MYH2 SAA1 GSN TCF21 N4BP2 STMN2 F3 IGSF8 STON2 PI15 BMI1 MALT1 PLXDC2 MMP17 HAPLN1 MICALL1 MX2 GPC1 LEP SIPA1L1 LGI4 XRCC1 SEMA3D GNG11 KAZALD1 BCL2L1 GABRA5 SLC16A12 IL17RC IER3IP1 SFRP2 CYP19A1 SLC24A3 SLC7A13 TMEM168 DUSP2 TRIOBP ETS2 DAB1 IGF2BP3 ITGA3 ZRANB2 TRIL MTUS1 HSPB7 ZDHHC20 SCUBE3 ST6GALNAC2 RGS19 GPRC5C ACVR2A IGF2BP1 TPM2 APOL1 ANK3 KIT CDKN1A AKR1B1 CD151 NCKAP5 RASL11A CRISPLD2 CD40 EGFL6 AVPR1A CD1D LIN7A SCRN2 NTN4 IL17RE GADD45A MAF SLC35A3 GLIS1 ABCB5 SLC7A2 PABPN1 PCDH9 WDR41 HIGD1A EPHX2 RPA2
Column: mmc1.xlsx-ChEA_IR_IGH_NGH-Unnamed_8
Caption: Multimedia component 1

Genes (101): AKR1B1 TERF1 TMEM119 PLXDC2 SIPA1L1 STON2 SLC35A3 PCMTD2 MICALL1 DAB1 AKAP9 TNFRSF10D COL12A1 MTUS1 ZRANB2 ANO4 IL33R EGFL6 ENC1 OLFM2 BCL2L1 EPHB3 ZNF83 EEF1A2 SLC24A3 LARP6 OSTN RAMP1 MET ST6GALNAC2 ITGA3 ETS2 ABCB5 HTRA4 MALT1 ACVR2A SFRP2 STMN2 CYP7B1 HAPLN1 GRB14 IER3IP1 WDR41 FZD3 TAFA2 ZDHHC20 TSPO AVPR1A MX2 TMEM165 DUSP1 GPRC5C TRIL SLCO4C1 LIN7A OLFML1 CD1D BMI1 XRCC1 HIGD1A IGF1 SEMA3D CLEC3B EPHX2 PI15 TCF21 CYP19A1 FMO1 CD151 GABRA5 NTN4 HNRNPA2B1 SLC7A13 SLC16A12 RGS20 RASL11A GADD45A ASGR1 SNRPE RNPEP HSPB6 CD38 APOB IGF2BP1 ISM1 RC3H1 ACAN ACTG2 KIT TRIOBP HSPB7 SCRN2 KCNAB1 ELMO1 GLIS1 MBNL2 LEP SERPINB9 ANK3 SPATA13 PCDH9
Column: mmc1.xlsx-ChEA_IR_IGH_NGH-Unnamed_9
Caption: Multimedia component 1

Genes (101): PLXDC2 RUNX1T1 ZDHHC20 TMEM165 SLC7A2 ACAN COL7A1 C7 SCUBE3 RASL11A GABRA5 N4BP2 HIGD1A CD151 IL17RE NTN4 ABCB5 SLC7A13 PI15 LRRC4C TMEM168 AVPR1A SPATA13 STON2 PABPN1 TRIOBP ENPP4 ETS2 KAZALD1 GADD45A TPM2 APOL1 CYP7B1 RC3H1 HNRNPA2B1 SIPA1L1 IGF2BP1 EPHB3 PDE3A HAPLN1 TNFRSF10D IER3IP1 GLIS1 FMO1 SLCO4C1 TGFBR1 CYP19A1 HTRA4 MET DYNC1I1 RGS19 WDR41 MTUS1 H1-3 RGS20 ACVR2A ST6GALNAC2 SLC35A3 IL33R LGI4 TBC1D1 COL12A1 SCRN2 TMEM119 LIN7A SNRPE RPA2 AKR1B1 XRCC1 IL17RC TCF4 IGF1 ZNF83 ANK3 OSTN CD38 PCMTD2 APOB ISM1 CRISPLD2 OLFML1 IGF2BP3 GRB14 TERF1 ELMO1 CD1D KLHL31 ASGR1 TLR3 RNPEP MALT1 LRFN4 ACTG2 GSN STMN2 ZNF704 TCF21 ANO4 ENC1 BMI1 GPC1
Column: mmc1.xlsx-ChEA_IR_IGH_NGH-Unnamed_10
Caption: Multimedia component 1

Genes (106): RGS20 DAB1 GPC1 F3 RC3H1 HAPLN1 OSTN IL17RC TMEM165 TMEM168 RNPEP ENPP4 GABRA5 ZNF423 DNASE1L1 IER3IP1 TRIOBP MAF KAZALD1 STON2 TERF1 LARP6 WDR41 ETS2 IL17RE IGF1 PABPN1 CYP19A1 AVPR1A LEP DUSP1 C7 SLC7A13 AKAP9 IL33R GLIS1 RAMP1 SNRPE LIN7A TGFBR1 EEF1A2 FRAS1 CYP7B1 NHLH1 OLFML1 SCUBE3 ISM1 PLXDC2 MALT1 HTRA4 FAM171A2 IL6 DUSP2 GRB14 AGFG2 H1-3 TAFA2 COL12A1 AR CLEC3B SDK1 SCRN2 ZDHHC20 ACTG2 NTN4 ENPP5 SIPA1L1 TNFRSF10D SLC7A2 NCKAP5 KLHL31 ASGR1 KCNAB1 SPATA13 SCN9A XRCC1 FMO1 ACVR2A PDE3A SLCO4C1 HNRNPA2B1 SFRP4 ADAM33 BMI1 ENC1 AKR1B1 CD38 GADD45A DYNC1I1 KIT UTP20 ANO4 TSPAN1 ANK3 LRRC4C SERPINB9 ABCB5 SEMA3D PCMTD2 GLYCTK CD1D PFKL TLR3 RASL11A TCF21 IGF2BP3
Column: mmc1.xlsx-ChEA_IR_IGH_NGH-Unnamed_11
Caption: Multimedia component 1

Genes (105): TERF1 DUSP2 LEP SNRPE AVPR1A GPRC5C KLHL31 LGI4 RNPEP ANK3 PABPN1 AR FAM171A2 TBC1D1 ETS2 ISM1 PFKL IGF2BP1 CYP19A1 KIT BMI1 STON2 EEF1A2 SIPA1L1 NHLH1 TCF21 PSPH ZNF423 F3 CLEC3B IL6 MX2 ANO4 FRAS1 EPHX2 IER3IP1 CRISPLD2 FAM111A B4GALT6 MTUS1 HAPLN1 RC3H1 WDR41 ACAN SMPDL3A GPM6B H1-3 TCF4 MICALL1 COL7A1 TMEM168 GRB14 TAFA2 PLXDC2 CD302 ENC1 ANGPT4 LIN7A ENPP5 GLIS1 EFS GADD45A ACTG2 IL33R SFRP2 PCMTD2 SLC7A2 TSPO ZDHHC20 IL17RE GPC1 SDK1 HIGD1A KAZALD1 ACVR2A EPHB3 DYNC1I1 SCUBE3 GNG11 TRIOBP TPM2 AKAP9 ZRANB2 CEP290 AKR1B1 SCRN2 CYP7B1 ASGR1 LRRC4C CD38 RPA2 BCL2L1 LRFN4 TRIM63 C7 RGS20 APOL1 NTN4 COL12A1 NCKAP5 DAB1 ZNF704 APOB CD1D MALT1
Column: mmc1.xlsx-ChEA_IR_IGH_NGH-Unnamed_12
Caption: Multimedia component 1

Genes (102): ETS2 TBC1D1 TRIOBP RASL11A GPM6B H4C6 CRISPLD2 H1-3 RPA2 MET MAF OLFML1 TNFRSF10D GLYCTK HIGD1A IGF2BP1 TCF4 TTC14 GRB14 LRRC4C PLXDC2 IGF2BP3 ANK3 EZR ENPP4 TAFA2 ACTG2 TMEM165 FAM171A2 BMI1 MALT1 SDK1 PDE3A TCF21 HNRNPA3 SCRN2 HAPLN1 ZRANB2 ANO4 POSTN KLHL31 TERF1 EEF1A2 NHLH1 GLIS1 IGF1 MICALL1 NTN4 HSPB7 SMPDL3A SLC16A12 SNRPE PFKL BCL2L1 APOB NCKAP5 FRAS1 RNPEP RGS20 KCNAB1 TGFBR1 IL6 TSPAN1 SIPA1L1 ITGA3 DAB1 GPC1 SPATA13 DUSP2 ACAN ZNF704 OLFM2 PCMTD2 IL33R AR EPHX2 MBNL2 MMP17 DUSP1 SLCO4C1 IL17RC CLEC3B WDR41 PABPN1 TSPO EPHB3 LIN7A F3 AKAP9 B4GALT6 COL12A1 KIT SCUBE3 ASGR1 C7 RBMS3 KAZALD1 SLC7A2 HOPX ENC1 RUNX1T1 SCN9A
Column: mmc1.xlsx-ChEA_IR_IGH_NGH-Unnamed_13
Caption: Multimedia component 1

Genes (99): SCN9A ANK3 ENPP4 TGFBR1 DUSP2 EPHB3 IL17RE TMEM168 KLHL31 ACAN TPM2 TAFA2 STMN2 IGF2BP1 PCDH9 BMI1 TRIOBP HNRNPA2B1 TERF1 RBMS3 FMO1 TCF4 EZR IGF2BP3 ZNF704 APOL1 EGFL6 ETS2 EFS GSN FRAS1 PFKL H1-3 LIN7A MMP17 B4GALT6 SCUBE3 AVPR1A TMEM165 HAPLN1 TCF21 KAZALD1 MALT1 AKAP9 FZD3 POSTN PABPN1 CYP19A1 H4C6 GPRC5C MICALL1 GRB14 RNPEP RGS20 CEP290 SCRN2 IER3IP1 PSPH ENC1 RUNX1T1 AR NTN4 SERPINB9 DAB1 C7 SLC7A2 GLIS1 PI15 MTUS1 N4BP2 TBC1D1 OLFML1 GPC1 LRRC4C SCN3A SDK1 SPATA13 CRISPLD2 MBNL2 TRIM63 IL33R DUSP1 GABRE TTC14 MAF CLEC3B TSPAN1 CD38 ANGPT4 APOB SFRP2 SIPA1L1 TSPO RAMP1 SNRPE ELMO1 F3 NCKAP5 NHLH1
Column: mmc1.xlsx-ChEA_IR_IGH_NGH-Unnamed_14
Caption: Multimedia component 1

Genes (95): RNPEP ACAN GPM6B AGFG2 GADD45A APOB CYP7B1 TSPO BMI1 ENPP5 MX2 ENPP4 EGFL6 CRISPLD2 NCKAP5 KAZALD1 AKR1B1 GRB14 ASGR1 APOL1 ETS2 ENC1 DAB1 IGF1 DUSP1 SMPDL3A STON2 MYH2 RUNX1T1 MET RAMP1 SFRP2 HOPX SLC35A3 NHLH1 LRRC4C AVPR1A PFKL FRAS1 GPRC5C TRIOBP ZNF704 ANGPT4 MBNL2 SLC7A2 EEF1A2 LARP6 MAF H1-3 ELMO1 TSPAN1 MALT1 ACVR2A FAM171A2 ZNF83 CD38 IGSF10 TAFA2 UTP20 SCRN2 SIPA1L1 IER3IP1 PDE3A OLFML1 SCN9A PABPN1 SPOCD1 MTUS1 TMEM165 TNFRSF10D AKAP9 EPHB3 TCF21 TTC14 LIN7A C7 ZNF521 F3 SCN3A TBC1D1 IL6 GLIS1 HNRNPA2B1 EFS TMEM168 IL17RC IGF2BP3 N4BP2 RGS20 FZD3 CYP19A1 MICALL1 CLEC2B ZNF423 GPC1
Column: mmc1.xlsx-ChEA_IR_IGH_NGH-Unnamed_15
Caption: Multimedia component 1

Genes (90): TSPO RARRES2 B4GALT6 TCF4 SNRPE PCDH9 IGF2BP3 UTP20 LGI4 RNPEP KAZALD1 IGF2BP1 AVPR1A SERPINB9 SLC16A12 DYNC1I1 APOL1 OLFML1 SLCO4C1 OLFM2 HAPLN1 GRB14 TRIOBP KCNAB1 CRYAB TBC1D1 DUSP2 TERF1 CRISPLD2 N4BP2 APOB RUNX1T1 MTUS1 RGS20 ZRANB2 SIPA1L1 TSPAN1 PABPN1 BMI1 DUSP1 NCKAP5 PLXDC2 ACTG2 MALT1 TAFA2 EGFL6 GPC1 ENPP4 LRRC4C TTC14 NHLH1 PI15 IGF1 ANGPT4 MICALL1 GADD45A SCUBE3 EZR RAMP1 GLIS1 TNFRSF10D ENPP5 GSN ZNF521 AGFG2 ZNF423 SCN3A SFRP4 FRAS1 TGFBR1 SCN9A CEP290 PDE3A ETS2 PSPH KLHL31 IL17RE GABRE GABRA5 HIGD1A POSTN BCL2L1 EPHB3 ENC1 FAM111A MX2 HNRNPA3 SRGN SCRN2 TMEM168
Column: mmc1.xlsx-ChEA_IR_IGH_NGH-Unnamed_16
Caption: Multimedia component 1

Genes (94): EZR SCN3A ZNF423 RNPEP SFRP2 POSTN AGFG2 LEP NHLH1 OLFM2 MALT1 N4BP2 PCMTD2 MAF PDE3A OLFML1 TMEM165 RGS20 MET LGI4 FAM171A2 GPM6B DUSP1 RC3H1 SRGN MTUS1 GADD45A ITGA3 IGF2BP1 CD38 ZNF521 SLCO4C1 UTP20 KAZALD1 TSPAN1 GABRE DYNC1I1 ANK3 NCKAP5 COL7A1 IL6 RUNX1T1 TBC1D1 ELMO1 RBMS3 B4GALT6 TMEM168 SNRPE DUSP2 IGF2BP3 BCL2L1 PSPH SPATA13 TGFBR1 GLYCTK MICALL1 AVPR1A SLC35A3 RPA2 TCF4 SAA1 KCNAB1 ENC1 MX2 EPHB3 IGF1 CRISPLD2 GRB14 ENPP4 TAFA2 EFS PFKL ENPP5 AR TSPO ACAN CEP290 HAPLN1 FZD3 MBNL2 SLC7A2 ZNF704 GSN PCDH9 GPC1 HNRNPA3 TRIM63 ANGPT4 SCUBE3 SCN9A IGSF10 LRRC4C APOB TTC14
Column: mmc1.xlsx-ChEA_IR_IGH_NGH-Unnamed_17
Caption: Multimedia component 1

Genes (90): DUSP1 SRGN LEP TSPAN1 EZR ETS2 ZNF521 GSN GADD45A GABRE ELMO1 RAMP1 RGS20 PI15 RUNX1T1 H4C6 EGFL6 RBMS3 LRRC4C POSTN GLIS1 TLR3 SMPDL3A ACVR2A OLFM2 TCF4 AVPR1A IL6 ANGPT4 SCN3A RPA2 PSPH FRAS1 ITGA3 ADAM33 UTP20 MBNL2 TNFRSF10D GRB14 CD38 DYNC1I1 GPM6B PLXDC2 APOB PCDH9 DUSP2 DAB1 PDE3A IGF2BP3 CD302 AR MAF SCRN2 BCL2L1 N4BP2 TMEM165 KIT KCNAB1 EPHB3 NHLH1 IGF2BP1 GPRC5C CLEC3B HNRNPA3 NCKAP5 CEP290 MTUS1 EFS F3 DNASE1L1 RNPEP SLC16A12 TTC14 BMI1 ANK3 ENC1 TPM2 SLC35A3 AGFG2 RC3H1 SFRP2 GPC1 XRCC1 TAFA2 IGF1 SCUBE3 EPHX2 FZD3 OLFML1 AKAP9
Column: mmc1.xlsx-ChEA_IR_IGH_NGH-Unnamed_18
Caption: Multimedia component 1

Genes (89): OSTN ZNF83 MICALL1 DAB1 N4BP2 GRB14 GPRC5C RPA2 SNRPE MAF AGFG2 B4GALT6 APOL1 FAM111A TERF1 TGFBR1 LRRC4C MTUS1 PABPN1 RUNX1T1 KLHL31 DYNC1I1 AR TAFA2 RNPEP TMED7 H1-3 MBNL2 TBC1D1 CD38 GPM6B ELMO1 RC3H1 IGF2BP3 CEP290 RARRES2 GPC1 RGS20 DUSP1 PDE3A ANGPT4 PLXDC2 SCN3A IL17RC POSTN TSPAN1 SLC35A3 APOB SCRN2 SIPA1L1 CYP7B1 ZRANB2 KIT TCF4 ANK3 LGI4 ZNF521 TPM2 ENPP5 FZD3 ITGA3 CRISPLD2 ENC1 HNRNPA3 EFS NHLH1 GADD45A DNASE1L1 SERPINB9 SPATA13 DUSP2 AVPR1A LARP6 EEF1A2 IGF1 EPHB3 IL6 KAZALD1 IGF2BP1 UTP20 TTC14 GSN SPOCD1 SLC16A12 KCNAB1 SLCO4C1 SRGN NCKAP5 FMO1
Column: mmc1.xlsx-ChEA_IR_IGH_NGH-Unnamed_19
Caption: Multimedia component 1

Genes (85): GLYCTK CD302 TCF4 TGFBR1 LEP RNPEP TTC14 OLFML1 RAMP1 ITGA3 GSN LRRC4C RARRES2 SRGN HNRNPA3 GADD45A IGF2BP3 FZD3 ELMO1 SLC35A3 DUSP2 ANK3 GPM6B KCNAB1 MAF LRFN4 OLFM2 SIPA1L1 NHLH1 FMO1 MTUS1 ENPP4 ENC1 EPHB3 SPOCD1 DYNC1I1 IGF2BP1 MBNL2 PCDH9 RC3H1 IGF1 PFKL APOB SCN3A AGFG2 BCL2L1 SFRP2 ANGPT4 CYP7B1 FRAS1 N4BP2 H4C6 SERPINB9 SNRPE PABPN1 RUNX1T1 AR POSTN AKAP9 FAM111A CEP290 RGS20 SDK1 PDE3A H1-3 ZNF521 AVPR1A DAB1 LGI4 TSPAN1 ADAM33 ANO4 SCRN2 B4GALT6 DUSP1 TAFA2 NCKAP5 LARP6 SLC16A12 F3 GABRA5 KAZALD1 ACVR2A TPM2 SFRP4
Column: mmc1.xlsx-ChEA_IR_IGH_NGH-Unnamed_20
Caption: Multimedia component 1

Genes (78): NCKAP5 ITGA3 OSTN AGFG2 IGF1 APOB GABRA5 DUSP2 H4C6 POSTN MAF OLFML1 ELMO1 IGF2BP3 GADD45A ADAM33 TGFBR1 ENC1 SLC35A3 RAMP1 SNRPE PCDH9 LGI4 AR TBC1D1 TTC14 HOPX FAM111A MTUS1 SRGN AVPR1A RUNX1T1 UTP20 ACVR2A FRAS1 EPHB3 MBNL2 HNRNPA3 KIT KCNAB1 TERF1 GRB14 TSPO RGS20 EPHX2 IL6 ANGPT4 ANK3 RC3H1 MMP17 EZR ANO4 FMO1 XRCC1 DUSP1 CD38 RBMS3 GSN SPATA13 SERPINB9 TAFA2 GPRC5C DYNC1I1 OLFM2 CYP7B1 SLC16A12 TSPAN1 LRRC4C IGF2BP1 MX2 F3 CRISPLD2 KAZALD1 PSPH TLR3 GPM6B LARP6 PDE3A
Column: mmc1.xlsx-ChEA_IR_IGH_NGH-Unnamed_21
Caption: Multimedia component 1

Genes (76): ENPP5 IGF1 SPOCD1 GABRA5 AGFG2 TAFA2 SERPINB9 HNRNPA3 MAF PLXDC2 ENC1 RUNX1T1 SRGN ITGA3 MBNL2 PCDH9 RC3H1 IGSF10 OLFM2 ZRANB2 SMPDL3A HOPX ANO4 TTC14 ENPP4 MET PDE3A F3 AVPR1A ADAM33 GPM6B KCNAB1 DUSP1 KAZALD1 IL17RE LARP6 CRISPLD2 LRRC4C RNPEP IGF2BP3 TPM2 GADD45A DUSP2 TMEM119 ZNF423 SFRP2 ANK3 EPHX2 GABRE FZD3 N4BP2 GSN ACVR2A POSTN SCRN2 SFRP4 HNRNPA2B1 TBC1D1 TMED7 TCF4 APOB EPHB3 SLC35A3 B4GALT6 FMO1 NCKAP5 CYP7B1 CD38 MX2 SLC16A12 TERF1 SDK1 GPRC5C PFKL PSPH RGS20
Column: mmc1.xlsx-ChEA_IR_IGH_NGH-Unnamed_22
Caption: Multimedia component 1

Genes (77): GPM6B PCDH9 ACVR2A N4BP2 MBNL2 TBC1D1 XRCC1 PFKL ANO4 FRAS1 POSTN RUNX1T1 NCKAP5 BCL2L1 GADD45A EPHB3 H1-3 SAA1 TCF4 ADAM33 TERF1 LRFN4 TPM2 HNRNPA3 IL6 AR ANGPT4 APOB TSPAN1 EPHX2 ZRANB2 SFRP4 SCRN2 GSN MET MTUS1 MAF SERPINB9 RGS20 ZNF521 AVPR1A IGF2BP1 DYNC1I1 ENPP5 OLFM2 DAB1 FMO1 IL17RC LRRC4C HOPX DUSP1 TGFBR1 CYP7B1 FAM111A IL17RE SLCO4C1 RAMP1 ANK3 SFRP2 ENPP4 LGI4 RC3H1 EGFL6 SDK1 AKAP9 MX2 F3 APOL1 KAZALD1 MMP17 MYH2 ITGA3 IGF1 B4GALT6 FZD3 PLXDC2 ELMO1
Column: mmc1.xlsx-ChEA_IR_IGH_NGH-Unnamed_23
Caption: Multimedia component 1

Genes (79): FRAS1 KCNAB1 FMO1 PFKL CYP7B1 HOPX RC3H1 SPOCD1 GADD45A LRFN4 CRISPLD2 MX2 TSPAN1 SFRP4 GPRC5C GLYCTK PDE3A GABRA5 SMPDL3A RBMS3 GPM6B SLC16A12 IL17RC SLC35A3 TGFBR1 IL6 GSN MMP17 KAZALD1 NCKAP5 ELMO1 H1-3 MTUS1 KIT RAMP1 SPATA13 SFRP2 SERPINB9 AGFG2 SDK1 GABRE HNRNPA2B1 OLFM2 SNRPE EPHB3 SCN3A TERF1 IGF1 TAFA2 POSTN TPM2 CD38 COL7A1 ADAM33 TNFRSF10D RGS20 ANO4 TCF4 RUNX1T1 ACVR2A DAB1 BCL2L1 DUSP2 ANK3 PLXDC2 H4C6 MAF PI15 EPHX2 TBC1D1 TLR3 MBNL2 IL17RE F3 MET IGSF10 PCDH9 ZRANB2 AVPR1A
Column: mmc1.xlsx-ChEA_IR_IGH_NGH-Unnamed_24
Caption: Multimedia component 1

Genes (69): EPHX2 ZRANB2 ADAM33 AVPR1A RC3H1 SNRPE KIT PCDH9 ACVR2A EEF1A2 F3 TGFBR1 PFKL DUSP1 GLYCTK DAB1 CRISPLD2 PDE3A IGF1 SFRP2 LEP TCF4 ITGA3 MMP17 GABRA5 KCNAB1 CYP7B1 N4BP2 FAM111A ANK3 HNRNPA3 IGSF10 AGFG2 DYNC1I1 IL6 OLFM2 LRFN4 RUNX1T1 BCL2L1 KAZALD1 TSPO TNFRSF10D TTC14 HNRNPA2B1 IGF2BP3 GNG11 CLEC2B SDK1 MTUS1 FMO1 EPHB3 PSPH FZD3 H4C6 SLC16A12 SPOCD1 TERF1 EZR LRRC4C ENPP5 PLXDC2 SLC35A3 SCN3A ELMO1 CD38 CD302 MBNL2 IL17RC MAF
Column: mmc1.xlsx-ChEA_IR_IGH_NGH-Unnamed_25
Caption: Multimedia component 1

Genes (64): SLCO4C1 IGSF10 SPOCD1 GADD45A CD302 ITGA3 KAZALD1 MTUS1 PDE3A KCNAB1 GNG11 IL17RC DAB1 KIT RUNX1T1 COL7A1 CRISPLD2 ADAM33 MAF RBMS3 LRRC4C PCDH9 FMO1 AVPR1A ACVR2A AR F3 ANO4 AGFG2 SLC16A12 TBC1D1 B4GALT6 PLXDC2 BCL2L1 EZR FRAS1 PI15 LRFN4 IL6 GSN TCF4 SDK1 HNRNPA2B1 CLEC2B LARP6 ANK3 HOPX N4BP2 GPRC5C SPATA13 RAMP1 RC3H1 IGF1 SNRPE DUSP2 EEF1A2 TERF1 PFKL POSTN ELMO1 TMEM119 CYP7B1 TGFBR1 ZNF521
Column: mmc1.xlsx-ChEA_IR_IGH_NGH-Unnamed_26
Caption: Multimedia component 1

Genes (68): PDE3A GABRA5 GPM6B ANK3 TPM2 LARP6 TERF1 IGSF10 MTUS1 ELMO1 TNFRSF10D RGS20 OSTN MMP17 KIT EPHB3 TCF4 RBMS3 MAF PCDH9 TBC1D1 FOXC2 MX2 HNRNPA2B1 PI15 SLC16A12 SLCO4C1 CD302 SFRP2 MET SLC35A3 B4GALT6 CRISPLD2 SNRPE OLFM2 GSN SERPINB9 RAMP1 EZR LRFN4 FMO1 F3 KCNAB1 EEF1A2 ACVR2A SPATA13 RUNX1T1 SFRP4 GADD45A TGFBR1 HOPX PFKL ANO4 KAZALD1 ZRANB2 AR AKAP9 MYH2 SMPDL3A CYP7B1 XRCC1 AVPR1A GPRC5C EPHX2 FRAS1 PLXDC2 SDK1 LEP
Column: mmc1.xlsx-ChEA_IR_IGH_NGH-Unnamed_27
Caption: Multimedia component 1

Genes (60): PCDH9 SLCO4C1 TPM2 IGSF10 SFRP2 SMPDL3A GLYCTK PFKL TBC1D1 MYH2 TERF1 KAZALD1 EGFL6 HNRNPA2B1 SNRPE GNG11 LARP6 F3 PLXDC2 GPRC5C RC3H1 TGFBR1 SDK1 AVPR1A PSPH SPATA13 SPOCD1 MAF POPDC3 CRISPLD2 DAB1 EEF1A2 MET KIT ELMO1 PI15 EZR CD302 CLEC2B DUSP1 KCNAB1 RAMP1 BCL2L1 MTUS1 ANO4 LRFN4 FRAS1 HOPX RBMS3 TCF4 IL6 PDE3A ACVR2A OLFM2 CRYAB TLR3 ZRANB2 B4GALT6 MMP17 H4C6
Column: mmc1.xlsx-ChEA_IR_IGH_NGH-Unnamed_28
Caption: Multimedia component 1

Paper: PMC6308911 (part 3 of 4)
